Paper: PMC6499311 (part 3 of 3)
Source: Rummagene, which extracts columns of genes from supplementary tables. Genes are given as human symbols even where the study used another organism, and not in the table's order.

Column: supp_gr.243345.118_Supplemental_Table_S6.xlsx-S6B_DAR_Non_promoter-Nearest_Ensembl
Caption: Supplemental Material
Genes (856): AACS ABCA12 ABCD2 ABHD12 ABHD17C ABHD2 ABI1 ABI3BP ACER2 ACO1 ACSL3 ACTBL2 ACTL7B ACTR3 ACVR1B ADAMTS17 ADAMTS20 ADGRF1 ADGRG7 ADGRL3 ADGRL4 ADH6 ADI1 ADNP ADRB3 AEBP2 AGR3 AGTR1 AHCTF1 AHR AIMP2 AK4 AKNAD1 ALDH8A1 ALG10B ALK ALX1 ANKH ANKK1 ANKMY2 ANKRD7 ANO5 ANTXR2 ANXA10 ANXA5 AP1S3 APPL2 ARB2A ARHGAP24 ARHGEF28 ARK2C ARK2N ARL14 ARL4A ARL4C ARNT2 ARPC2 ARRDC3 ARRDC4 ARSJ ARX ASPRV1 ASTN2 ATOH1 ATP10B ATP11B ATP13A4 ATP1B3 ATP2B1 ATP7B ATPSCKMT ATXN7L3B AUTS2 AVEN AVPR1A BAAT BANK1 BAZ1A BBOX1 BBS9 BCHE BCL11A BCL11B BDNF BEGAIN BICD2 BIRC6 BMAL1 BMP2 BMPR1B BNC2 BORCS5 BRAF BRINP1 BTBD3 C11orf87 C1orf141 C2CD4B C2CD5 C3orf85 C6 C6orf58 C9orf72 C9orf85 CABLES1 CACNA2D3 CACNB4 CALN1 CAMK2D CAPN8 CARD18 CBFA2T2 CC2D2A CCDC177 CCDC178 CCDC179 CCDC190 CCDC34 CCKBR CCN2 CCNE2 CCNG2 CCSER1 CD2AP CD34 CD55 CD93 CDH12 CDH17 CDH18 CDH2 CDH6 CDHR2 CDK5R1 CDK6 CELSR2 CEP350 CERKL CERS6 CFAP299 CFAP47 CFTR CHAC2 CHML CHN1 CHRM3 CHRNA2 CHRNA7 CHST5 CHSY1 CLDN18 CLDN23 CLIP2 CLVS1 CLVS2 CNDP2 CNTLN COA8 COBL COG7 COL12A1 COL7A1 COLGALT2 COPRS CORO2A CORO2B COX7A1 COX7B2 COXFA4 CPEB2 CPS1 CRABP1 CRACD CRIPT CRYBG1 CRYBG3 CSMD1 CSMD3 CSRP1 CSTA CTNNB1 CTNND1 CTSH CUL3 CUX1 CWF19L2 CXADR CXCL3 CYB5A CYB5D2 CYBRD1 CYFIP1 CYP51A1 CYSTM1 CYTIP DAAM1 DAB2 DAB2IP DACT1 DACT2 DAPK1 DAPK2 DAW1 DCAF8L1 DCC DDAH1 DDX18 DEPTOR DGUOK DHRS4 DHX8 DIO2 DLG1 DMAC1 DMD DMRT2 DMRTA2 DNMBP DOCK10 DOCK7 DSP DTD2 DUSP26 DUSP6 DUT DYNC1LI1 DYNLRB2 EDEM1 EDIL3 EDN1 EEF1E1 EFNA5 EGFR EHD3 EIPR1 ELAC2 ELAPOR2 ELOVL6 ENTPD3 EPB41L4B EPHA3 EPHA4 EPHA6 EPS8 EQTN ETS1 EVC F5 FA2H FABP1 FAM107A FAM107B FAM135B FAM13A FAM184B FAM20A FAM89A FAT2 FBLIM1 FBLN1 FBXL17 FBXL19 FBXL2 FBXO11 FBXO48 FBXO8 FCGBP FEM1B FETUB FGF10 FHAD1 FHL2 FKBP9 FLRT1 FMN2 FNTA FOXN3 FRY FRYL FSHR FSTL5 FUT9 FYN FZD8 GADD45A GADD45G GALNT17 GALNT4 GALNT7 GAS1 GAS2L3 GATA4 GBA3 GBE1 GBP1 GCFC2 GCNT1 GDA GDAP1 GEM GIPC2 GIT1 GJA1 GJB6 GLOD4 GNA13 GNA14 GNPAT GNPDA2 GOLGA4 GOLM1 GPM6A GPR146 GPR15LG GPR161 GPR68 GPRC5B GPT2 GRAMD1B GRAMD2A GRAMD4 GREB1L GREM1 GRHL3 GRIK2 GRIN2A GSN GUCY1A1 GUCY2F HACE1 HAO2 HAPLN1 HECTD4 HECW2 HEPACAM2 HINT1 HK1 HMGCR HNF1B HNRNPA3 HOPX HPGD HS3ST1 HTR1B HTR2B HTR3B IFFO2 IKBKB IKZF2 IL15 IL1RAP IL20RA IL34 IL37 IMPA1 INO80D INSIG2 IPCEF1 IPPK IQGAP2 IRAK1BP1 IRF2BP2 ITGB6 ITM2A ITPR2 JAK2 JARID2 JMJD7 KAT6B KAZN KCNAB1 KCNC2 KCNE4 KCNIP3 KCNMB2 KCTD12 KDM4C KIF26B KLF12 KLF4 KLF5 KLHDC7A KLHL1 KLHL29 KLHL38 KPNA7 LAMA3 LAMB4 LBH LCORL LDB2 LGALS8 LGALSL LGR6 LIG4 LIN28B LMTK2 LNX2 LONP2 LPAR3 LPIN2 LRATD1 LRCH1 LRFN2 LRFN5 LRMDA LRRC4C LRRN1 LRRN3 LSAMP LYN LYSMD2 MACIR MACROD2 MAGEC3 MAGI1 MAN1A1 MAP2 MAP3K7 MAP7D3 MARCHF1 MARCKS MBD4 MBIP MBNL1 MBNL3 MBOAT1 MCTP2 MCU MECOM MED30 MEI4 MEIS2 METTL4 MGAM2 MGARP MGAT5 MGST2 MGST3 MKI67 MMP13 MMRN1 MMUT MOB3C MORC2 MRAP2 MS4A8 MTARC2 MTERF2 MTFR1 MTMR12 MTRR MUC13 MUCL1 MYL12B MYLIP MYO16 MYO1B MYOZ2 MYRFL MYRIP NAB2 NDEL1 NDN NDRG1 NDST1 NDUFC2 NECTIN1 NEDD1 NEDD4 NEDD4L NEDD9 NEK10 NFIB NFKBIZ NINJ2 NMUR2 NOTCH2NLA NPAS2 NR2F2 NR3C2 NREP NRIP1 NRP1 NRP2 NRSN1 NSD2 NSMAF NTN4 NUDT9 NYAP2 OGFRL1 OLFM3 OPCML OPN4 OR2K2 OR5K1 OTOL1 OTOP1 OTOS OTULIN OXNAD1 OXR1 P2RY1 PABPC1 PABPC4L PADI4 PALMD PAQR8 PARP12 PARP14 PCED1B PCSK5 PDE1C PDE3A PDHA2 PDSS1 PDZD8 PEX14 PFDN4 PFKFB3 PGCKA1 PHF3 PHLDB2 PID1 PIK3R1 PIKFYVE PIP5K1B PITX2 PIWIL4 PJA2 PKN2 PKP1 PLA2R1 PLCE1 PLCG2 PLCH1 PLD1 PLEKHA6 PLEKHH1 PLPP3 PLRG1 PLXNA2 PLXNC1 PMM1 PNKD PNMA2 POLI POLR1D POLR3E POMGNT1 POMGNT2 PPARGC1A PPDPFL PPL PPP1R2B PPP1R36 PPP2R2B PRAM1 PRELID2 PRELID3B PREP PRKAA1 PRKCE PRKD1 PRLR PROM1 PROP1 PRPS2 PRSS38 PRUNE2 PSKH2 PSMC2 PTCH2 PTER PTGER2 PTGER4 PTHLH PTP4A1 PTPN3 PTPRD PTPRM PTPRZ1 PTTG1 PUM2 PXDNL PYGL PYROXD1 QSOX1 RAB27A RAB27B RAB31 RAB3B RAB3GAP2 RAC1 RAD51B RALGAPA2 RANBP3L RAP2B RASEF RASSF2 RASSF6 RASSF8 RBM4B RDH10 RDH14 RDX RELL1 REP15 RETREG1 RGMB RGS17 RGS7 RHAG RHOB RHOBTB1 RHOU RND3 RNF103 RNF148 ROBO1 ROBO2 ROBO3 ROR1 RORA RPTN RRAGD RUNX2 S100Z SACK1C SAMD5 SASH1 SBDS SCCPDH SCN1A SCNN1B SCOC SCPEP1 SCRG1 SDHAF4 SEC16B SELENON SEM1 SEMA3A SEMA3C SEMA3E SEMA6D SERGEF SERPINE2 SERPINF1 SETD4 SETMAR SFSWAP SGPP2 SGSM3 SH2D1A SH3BGRL2 SH3RF1 SH3RF2 SH3TC2 SHISA3 SIGLEC15 SIPA1L2 SKIL SLC10A2 SLC13A1 SLC16A14 SLC16A7 SLC16A9 SLC17A5 SLC1A1 SLC1A3 SLC20A1 SLC20A2 SLC25A13 SLC25A3 SLC2A1 SLC2A12 SLC2A2 SLC30A10 SLC35B4 SLC35F4 SLC37A2 SLC38A11 SLC39A10 SLC40A1 SLC41A2 SLC44A1 SLC47A2 SLC4A7 SLC4A8 SLC6A15 SLC6A5 SLC7A1 SLC8A1 SLC9B2 SLCO3A1 SLITRK3 SMAD5 SMARCA2 SMIM18 SMIM2 SMIM20 SMIM31 SNX14 SNX16 SNX29 SOFU1 SORL1 SP110 SP4 SPAG17 SPATA24 SPATS2L SPDL1 SPINK1 SPINK5 SPINK6 SREBF1 SRRD SRSF7 ST18 ST6GALNAC5 ST8SIA1 ST8SIA3 STARD13 STK31 STK39 STMN2 STOM STS STXBP6 STYK1 SUCLG1 SULT1C2 SULT1E1 SVIL SYBU SYF2 SYK SYNE1 SYNE3 SYNPR SYT4 SYTL2 TAB2 TACR2 TAF2 TANC1 TANK TAS2R19 TAS2R41 TASL TASOR TBC1D32 TBC1D5 TBX15 TBX3 TCEANC2 TCF4 TCIM TECTB TENT5A TERF2 TERF2IP TEX13B TF TFAP2B TFCP2L1 TFPI TGFB3 TGFBR2 THNSL2 TLR10 TLR4 TLR5 TMCO5A TMEM114 TMEM163 TMEM168 TMEM176B TMEM200A TMEM229A TMEM40 TMPRSS11F TMPRSS7 TMTC2 TNFRSF11A TNFRSF11B TNFRSF21 TNNI3K TNS3 TNS4 TOM1L1 TOX TOX3 TPK1 TRABD2B TRAF6 TRANK1 TRIM2 TRNP1 TRPC4 TRPC6 TRPS1 TRPV5 TSNARE1 TSPAN3 TSPAN8 TSPYL5 TTC1 TTC33 TTC39B TTC8 TTK UBE3A UBE4B UGGT1 UGT2B15 USP38 VAV3 VDR VGLL4 VIT VLDLR VMP1 VOPP1 VSTM4 VWC2 WDR37 WNT16 WSCD1 WWOX XIRP2 ZAR1 ZBED2 ZBTB18 ZBTB7C ZDHHC14 ZDHHC21 ZDHHC5 ZFP64 ZHX2 ZNF143 ZNF362 ZNF407 ZNF423 ZNF486 ZNF543 ZNF648 ZNF658 ZNF705G ZNF750 ZNF770 ZNF91 ZWINT

Column: supp_gr.243345.118_Supplemental_Table_S6.xlsx-S6B_DAR_Non_promoter-Gene_Name
Caption: Supplemental Material
Genes (851): AACS ABCA12 ABCD2 ABHD12 ABHD17C ABHD2 ABI1 ABI3BP ACER2 ACO1 ACSL3 ACTBL2 ACTL7B ACTR3 ACVR1B ADAMTS17 ADAMTS20 ADGRF1 ADGRG7 ADGRL3 ADGRL4 ADH6 ADI1 ADNP ADRB3 AEBP2 AGR3 AGTR1 AHCTF1 AHR AIMP2 AK4 AKNAD1 ALDH8A1 ALG10B ALK ALX1 ANKH ANKK1 ANKMY2 ANKRD7 ANO5 ANTXR2 ANXA10 ANXA5 AP1S3 APPL2 ARB2A ARHGAP24 ARHGEF28 ARK2C ARK2N ARL14 ARL4A ARL4C ARPC2 ARRDC3 ARRDC4 ARSJ ARX ASPRV1 ASTN2 ATOH1 ATP10B ATP11B ATP13A4 ATP1B3 ATP2B1 ATP7B ATPSCKMT ATXN7L3B AUTS2 AVEN AVPR1A BAAT BANK1 BAZ1A BBOX1 BBS9 BCHE BCL11A BCL11B BDNF BEGAIN BICD2 BIRC6 BMAL1 BMP2 BMPR1B BNC2 BORCS5 BRAF BRINP1 BTBD3 C11orf87 C1orf141 C2CD4B C2CD5 C6 C6orf58 C9orf72 C9orf85 CABLES1 CACNA2D3 CACNB4 CALN1 CAMK2D CAPN8 CARD18 CBFA2T2 CC2D2A CCDC177 CCDC178 CCDC179 CCDC190 CCDC34 CCKBR CCN2 CCNE2 CCNG2 CCSER1 CD2AP CD34 CD55 CD93 CDH12 CDH17 CDH18 CDH2 CDH6 CDHR2 CDK5R1 CDK6 CELSR2 CEP350 CERKL CERS6 CFAP299 CFAP47 CFTR CHAC2 CHML CHN1 CHRM3 CHRNA2 CHRNA7 CHST5 CHSY1 CLDN18 CLDN23 CLIP2 CLVS1 CLVS2 CNDP2 CNTLN COA8 COBL COG7 COL12A1 COL7A1 COLGALT2 COPRS CORO2A CORO2B COX7A1 COX7B2 COXFA4 CPEB2 CPS1 CRABP1 CRACD CRIPT CRYBG3 CSMD1 CSMD3 CSRP1 CSTA CTNNB1 CTNND1 CTSH CUL3 CUX1 CWF19L2 CXADR CXCL3 CYB5A CYB5D2 CYBRD1 CYFIP1 CYP51A1 CYSTM1 CYTIP DAAM1 DAB2 DAB2IP DACT1 DACT2 DAPK1 DAPK2 DAW1 DCAF8L1 DCC DDAH1 DDX18 DEPTOR DGUOK DHRS4 DHX8 DIO2 DLG1 DMAC1 DMD DMRT2 DMRTA2 DNMBP DOCK10 DOCK7 DSP DTD2 DUSP26 DUSP6 DUT DYNC1LI1 DYNLRB2 EDEM1 EDIL3 EDN1 EEF1E1 EFNA5 EGFR EHD3 EIPR1 ELAC2 ELAPOR2 ELOVL6 ENTPD3 EPB41L4B EPHA3 EPHA4 EPHA6 EPS8 EQTN ETS1 EVC F5 FA2H FABP1 FAM107A FAM107B FAM135B FAM13A FAM184B FAM20A FAT2 FBLIM1 FBLN1 FBXL17 FBXL19 FBXL2 FBXO11 FBXO48 FBXO8 FCGBP FEM1B FETUB FGF10 FHAD1 FHL2 FKBP9 FLRT1 FMN2 FNTA FOXN3 FRY FRYL FSHR FSTL5 FUT9 FYN FZD8 GADD45A GADD45G GALNT17 GALNT4 GALNT7 GAS1 GAS2L3 GATA4 GBA3 GBE1 GBP1 GCFC2 GCNT1 GDA GDAP1 GEM GIPC2 GIT1 GJA1 GJB6 GLOD4 GNA13 GNA14 GNPAT GNPDA2 GOLGA4 GOLM1 GPM6A GPR146 GPR15LG GPR161 GPR68 GPRC5B GPT2 GRAMD1B GRAMD2A GRAMD4 GREB1L GREM1 GRHL3 GRIK2 GRIN2A GSN GUCY1A1 GUCY2F HACE1 HAO2 HAPLN1 HECW2 HEPACAM2 HINT1 HK1 HMGCR HNF1B HNRNPA3 HOPX HPGD HS3ST1 HTR1B HTR2B HTR3B IFFO2 IKBKB IKZF2 IL15 IL1RAP IL20RA IL34 IL37 IMPA1 INO80D INSIG2 IPCEF1 IPPK IQGAP2 IRAK1BP1 IRF2BP2 ITGB6 ITM2A ITPR2 JAK2 JARID2 JMJD7 KANTR KAT6B KAZN KCNAB1 KCNC2 KCNE4 KCNIP3 KCNMB2 KCTD12 KDM4C KIF26B KLF12 KLF4 KLF5 KLHDC7A KLHL1 KLHL29 KLHL38 KPNA7 LAMA3 LAMB4 LBH LCORL LDB2 LGALS8 LGALSL LGR6 LIG4 LIN28B LMTK2 LNX2 LONP2 LPAR3 LPIN2 LRATD1 LRCH1 LRFN2 LRFN5 LRMDA LRRC4C LRRN1 LRRN3 LSAMP LYN LYSMD2 MACIR MACROD2 MAGEC3 MAGI1 MAN1A1 MAP2 MAP3K7 MAP7D3 MARCHF1 MARCKS MBD4 MBIP MBNL1 MBNL3 MBOAT1 MCTP2 MCU MECOM MED30 MEI4 MEIS2 METTL4 MGAM2 MGARP MGAT5 MGST2 MGST3 MKI67 MMP13 MMRN1 MMUT MOB3C MORC2 MRAP2 MS4A8 MTARC2 MTERF2 MTFR1 MTMR12 MTRR MUC13 MUCL1 MYL12B MYLIP MYO16 MYO1B MYOZ2 MYRFL MYRIP NAB2 NDEL1 NDN NDRG1 NDST1 NDUFC2 NECTIN1 NEDD1 NEDD4 NEDD4L NEDD9 NEK10 NFIB NFKBIZ NINJ2 NMUR2 NPAS2 NPBWR1 NR2F2 NR3C2 NREP NRIP1 NRP1 NRP2 NRSN1 NSD2 NSMAF NTN4 NUDT9 NYAP2 OGFRL1 OLFM3 OOSP1 OPCML OPN4 OR2K2 OR5K1 OTOL1 OTOP1 OTOS OTULIN OXNAD1 OXR1 P2RY1 PABPC4L PADI4 PALMD PAQR8 PARP12 PARP14 PCED1B PCSK5 PDE1C PDE3A PDHA2 PDSS1 PDZD8 PEX14 PFDN4 PFKFB3 PGCKA1 PHF3 PHLDB2 PID1 PIK3R1 PIKFYVE PIP5K1B PITX2 PIWIL4 PJA2 PKN2 PKP1 PLA2R1 PLCE1 PLCG2 PLCH1 PLD1 PLEKHA6 PLEKHH1 PLPP3 PLRG1 PLXNA2 PLXNC1 PMM1 PNKD PNMA2 POLI POLR1D POLR3E POMGNT1 POMGNT2 PPARGC1A PPDPFL PPL PPP1R2B PPP1R36 PPP2R2B PRAM1 PRELID2 PRELID3B PREP PRKAA1 PRKCE PRKD1 PRLR PROM1 PROP1 PRPS2 PRSS38 PRUNE2 PSKH2 PSMC2 PTCH2 PTER PTGER2 PTGER4 PTHLH PTP4A1 PTPN3 PTPRD PTPRM PTPRZ1 PTTG1 PUM2 PXDNL PYGL PYROXD1 QSOX1 RAB27A RAB27B RAB31 RAB3B RAB3GAP2 RAC1 RAD51B RALGAPA2 RANBP3L RAP2B RASEF RASSF2 RASSF6 RASSF8 RBM4B RDH10 RDH14 RDX RELL1 REP15 RETREG1 RFLNA RGMB RGS17 RGS7 RHAG RHOB RHOBTB1 RHOU RND3 RNF103 RNF148 ROBO1 ROBO2 ROBO3 ROR1 RORA RPTN RRAGD RUNX2 S100Z SACK1C SAMD5 SASH1 SBDS SCCPDH SCN1A SCNN1B SCOC SCPEP1 SCRG1 SDHAF4 SEC16B SELENON SEM1 SEMA3A SEMA3C SEMA3E SEMA6D SERGEF SERPINE2 SERPINF1 SETD4 SETMAR SFSWAP SGPP2 SGSM3 SH2D1A SH3BGRL2 SH3RF1 SH3RF2 SH3TC2 SHISA3 SIGLEC15 SIPA1L2 SKIL SLC10A2 SLC13A1 SLC16A14 SLC16A7 SLC16A9 SLC17A5 SLC1A1 SLC1A3 SLC20A1 SLC20A2 SLC25A13 SLC25A3 SLC2A1 SLC2A12 SLC2A2 SLC30A10 SLC35B4 SLC35F4 SLC37A2 SLC38A11 SLC39A10 SLC40A1 SLC41A2 SLC44A1 SLC47A2 SLC4A7 SLC4A8 SLC6A15 SLC6A5 SLC7A1 SLC8A1 SLC9B2 SLCO3A1 SLITRK3 SMAD5 SMARCA2 SMIM18 SMIM2 SMIM20 SMIM31 SNX14 SNX16 SNX29 SOFU1 SORL1 SP110 SP4 SPAG17 SPATA24 SPATA31C1 SPATS2L SPDL1 SPINK1 SPINK5 SPINK6 SREBF1 SRRD SRSF7 ST18 ST6GALNAC5 ST8SIA1 ST8SIA3 STARD13 STK31 STK39 STMN2 STOM STS STXBP6 STYK1 SUCLG1 SULT1C2 SULT1E1 SVIL SYBU SYF2 SYK SYNE1 SYNE3 SYNPR SYT4 SYTL2 TAB2 TACR2 TAF2 TANC1 TANK TAS2R19 TAS2R41 TASL TASOR TBC1D32 TBC1D5 TBX15 TBX3 TCF4 TCIM TECTB TENT5A TERF2 TERF2IP TEX13B TF TFAP2B TFCP2L1 TFPI TGFB3 TGFBR2 THNSL2 TLR10 TLR4 TLR5 TMCO5A TMEM114 TMEM163 TMEM168 TMEM176B TMEM200A TMEM229A TMEM40 TMPRSS11F TMPRSS7 TMTC2 TNFRSF11A TNFRSF11B TNFRSF21 TNNI3K TNS3 TNS4 TOM1L1 TOX TOX3 TPK1 TRABD2B TRAF6 TRANK1 TRIM2 TRNP1 TRPC4 TRPC6 TRPS1 TRPV5 TSNARE1 TSPAN3 TSPAN8 TSPYL5 TTC1 TTC33 TTC39B TTC8 TTK UBE3A UBE4B UGGT1 UGT2B15 USP38 VAV3 VDR VGLL4 VIT VLDLR VOPP1 VSTM4 VWC2 WDR37 WNT16 WWOX XIRP2 ZAR1 ZBED2 ZBTB18 ZBTB7C ZDHHC14 ZDHHC21 ZDHHC5 ZFP64 ZHX2 ZNF143 ZNF362 ZNF407 ZNF423 ZNF486 ZNF543 ZNF648 ZNF658 ZNF705G ZNF750 ZNF770 ZNF91 ZWINT

Column: supp_gr.243345.118_Supplemental_Table_S6.xlsx-S6C_DAR_Promoter-Nearest_Ensembl; supp_gr.243345.118_Supplemental_Table_S6.xlsx-S6C_DAR_Promoter-Gene_Name
Caption: Supplemental Material
Genes (34): A2ML1 ACOT13 ANKS4B ANXA10 APOBEC1 ARHGEF38 ATP10D AZGP1 BTNL8 CEACAM18 CLDN18 FAM181A GPA33 GPNMB GSTM1 HEPH HGD HHLA2 HNF4A IBTK KHDC1 LGALS4 MT2A NFAM1 NR0B2 PKHD1 PNLIPRP1 PNLIPRP2 RNASE8 SLC25A46 SRI TRIM3 WASHC3 YAE1

Column: supp_gr.243345.118_Supplemental_Table_S1.xlsx-S1B_DAR_Non-promoters-Nearest_Ensembl
Caption: Supplemental Material
Genes (825): AACS ABAT ABCA12 ABCA9 ABHD2 ABI3BP ACER2 ACHE ACO1 ACSL3 ACTBL2 ACTL7B ACTR3 ACYP2 ADAM28 ADAMTS17 ADGRG6 ADGRG7 ADGRL3 ADGRL4 ADNP ADRB3 AEBP2 AGFG1 AGR3 AGTR1 AHR AIMP2 AK4 AKAP13 AKAP14 AKAP4 AKAP6 AKAP9 ALDH1A1 ALG10B ALK ALPP ALX1 AMBP AMER1 AMER3 ANG ANGPTL2 ANKH ANKMY2 ANTXR2 ANXA1 ANXA11 ANXA4 AP3B2 APBB1IP APC APOA4 APPL2 ARHGAP18 ARHGAP23 ARHGAP24 ARHGEF1 ARHGEF37 ARHGEF39 ARL14 ARL4D ARPC2 ASIC2 ASPRV1 ASTN2 ASXL3 ATF7IP2 ATP13A3 ATP13A4 ATP2B1 ATP9A ATP9B AUTS2 AVPR1A B3GLCT B3GNT5 B3GNT6 B4GALT5 BAAT BACH2 BAIAP2L1 BANK1 BBOX1 BCAS1 BCL11B BCL7A BDH1 BEND3 BFAR BICC1 BICD2 BIRC6 BLNK BMP2 BNC2 BSN C12orf43 C1orf21 C3orf85 C6 C6orf52 C6orf58 C9orf85 CA13 CA4 CACNA2D3 CAMTA1 CAPN13 CAPN5 CAPN8 CASZ1 CC2D2A CCDC177 CCDC179 CCDC185 CCDC190 CCDC34 CCKBR CCL20 CCL28 CCN2 CCNG2 CD2AP CD6 CD93 CDH12 CDH17 CDH3 CDH4 CDH6 CDK14 CELF1 CEP295 CERS6 CFAP47 CFAP65 CFAP69 CHD6 CHD7 CHD9NB CHRM3 CHST11 CLDN12 CLDN18 CLDN23 CLDN3 CLDN4 CLEC11A CLIP2 CLMN CLVS2 CLXN CNDP2 CNTNAP5 COBL COG7 COL1A2 COL21A1 COLGALT2 COPG1 COPRS CORO2A COTL1 COX19 COX7A1 CPE CRACD CRIM1 CRTC3 CSGALNACT1 CSMD1 CSMD3 CTAGE1 CTSB CTTNBP2 CUX1 CWF19L2 CXCL3 CYB5B CYBRD1 CYP24A1 CYP26B1 CYP27C1 CYP2S1 CYP51A1 CYP7B1 CYRIB CYSTM1 CYTIP DAPK1 DAPK2 DAW1 DCAF8L1 DCC DCHS2 DCLRE1C DCT DCTN6 DCUN1D4 DDX43 DEFB131A DEPTOR DFFB DGKD DGUOK DHFR2 DIRAS3 DLG1 DLK1 DMAC1 DNAAF2 DNAJC5B DOCK7 DSP DUSP4 DUSP6 EDN1 EFNB2 EGF EGFR ELAPOR1 ELAPOR2 ELP3 ENAH EPB41L2 EPB41L4B EPHA3 EPS8 EQTN ERRFI1 ESRRG ETS1 ETV6 EVC EVL FADD FAM107B FAM133B FAM135B FAM168B FAM174A FAM174B FAM20A FAM89A FAT2 FBLIM1 FBP2 FBXL17 FBXL2 FBXO48 FCGBP FDFT1 FEM1B FGF10 FHAD1 FHL2 FITM2 FKBP9 FLRT1 FLT1 FOSL2 FOXA1 FOXN3 FOXP1 FRY FRYL FUT4 FUT9 FYN FZD5 FZR1 GABRG1 GABRG2 GADD45A GALNT7 GAS1 GATA4 GATA6 GATAD2B GBA3 GBE1 GBP1 GCNT1 GDA GDPD4 GEM GFRAL GGTA1 GIPC2 GJA1 GML GNPAT GNPDA2 GOLGA4 GOLM1 GPA33 GPATCH1 GPM6A GPR15 GPR15LG GPR68 GPRC5B GPT2 GRAMD1A GRAMD1B GRAMD2A GRAMD4 GREM2 GRHL3 GRIN1 GRK5 GSN GSS GUCY2F HACE1 HAPLN1 HAS2 HEPACAM2 HHIPL2 HLF HNF1B HNRNPA3 HOPX HPGD HS3ST1 HS6ST1 HSPB8 HTR1B HTR2B HTR3B IDH2 IFNL2 IGFBP2 IHH IL15 IL17RE IL1R2 IL1RAPL2 IL20RA IL20RB INHBA INO80D IPMK IPPK IQCE IQGAP2 IRF6 ITGA6 ITPR2 JAG1 JAK2 JARID2 JMJD7 KANK1 KATNIP KAZN KCNH1 KCNK1 KCNN2 KCTD14 KDM4C KDM5D KHDRBS3 KIF12 KIF13A KIF13B KIF3B KLF4 KLHL29 KLHL38 KPNA7 KRT8 KSR1 LAMC2 LANCL2 LBH LEPROTL1 LIG4 LIMK2 LMTK2 LNX2 LPIN2 LRATD1 LRCH1 LRCH3 LRMDA LRRC3B LRRC4C LRRIQ3 LRRN1 LSM6 LTA4H LYN LYSMD2 LYST MACF1 MAML3 MANBAL MAP3K7 MAP4K4 MARCHF1 MARCKS MATN2 MBD4 MBIP MBOAT1 MCTP2 MCU MECOM MEI4 MERTK METTL4 MGAM2 MGST3 MICU1 MMADHC MMUT MOGAT2 MPP7 MPZL1 MTAP MTARC2 MTCL1 MTERF1 MTFR1 MTRR MTURN MTUS1 MUC13 MUC3A MUCL1 MXRA5 MYL12B MYLIP MYO10 MYO1B NAV3 NDRG1 NDUFC2 NDUFV2 NEDD1 NEDD4 NEK10 NEK6 NELL2 NEURL1B NFATC2 NFIB NHLH2 NKX6-2 NLRP1 NMNAT3 NOA1 NOL11 NOL4L NOTCH2NLA NPAS2 NR2F2 NRARP NRIP1 NRP1 NRSN1 NSD2 NSMAF NSMF NSUN2 NUDT9 NXPE3 NXT1 OLFM3 OMP OR10V1 OR2F1 OR2K2 OR2V1 OR4C3 OR9Q2 OTC OTULINL PAGE5 PAK1 PALMD PAQR8 PARD6B PARP12 PARVA PAWR PAX8 PCED1B PCNX2 PCSK5 PDCL2 PDE1C PDE3A PDE4B PDGFA PDZD2 PDZRN3 PEG3 PELI2 PHF3 PIAS1 PID1 PIGR PIP5K1B PITPNM3 PIWIL4 PJA1 PJA2 PKD1L3 PKDCC PKIB PKN2 PLA2G10 PLCB4 PLCE1 PLCG2 PLD1 PLEKHH1 PLOD2 PLPP5 PLS1 PLSCR2 PLXNA2 PMM1 PNKD PNMA2 POF1B POFUT2 POLI POM121L12 POMC POMGNT2 POPDC3 PPARG PPFIBP2 PPP1R12A PPP1R3A PPP1R3B PPP2R2C PPP4R3C PRAG1 PRELID2 PRKAA1 PRKAG2 PRKCD PRKCI PRLR PROCA1 PROCR PRODH PROM1 PRR15L PRRT4 PRUNE2 PSKH2 PSMD1 PTEN PTGER4 PTGIS PTHLH PTP4A1 PTPN1 PTPN11 PTPN12 PTPRD PTPRZ1 PTTG1 PUM2 PYROXD1 QSOX1 RAB20 RAB31 RAD51B RAI14 RAPGEF2 RASL11B RASSF8 RBCK1 RBM4B RBP2 RCC2 RDH10 RECK RESF1 RETREG1 RGS1 RHAG RHCG RHEX RHPN2 RIN2 RIPOR3 RND3 RNF103 ROBO1 ROBO2 RORA RPL31 RPS6KA2 RRAGD RRAS2 RTN4 RUNX2 SACK1C SAMD5 SBDS SCNN1B SCOC SCRG1 SCTR SDC1 SDHAF4 SDR9C7 SEC16B SEL1L3 SEMA3C SERGEF SERP2 SERPINB12 SERPINF1 SESN1 SESN3 SGK2 SGSM3 SH2B2 SH3BGRL2 SH3PXD2A SH3RF1 SH3TC2 SHB SI SIPA1L2 SKIL SLC10A2 SLC13A3 SLC16A7 SLC17A5 SLC20A2 SLC22A2 SLC25A13 SLC25A18 SLC25A3 SLC2A1 SLC2A2 SLC35B4 SLC35D2 SLC38A11 SLC39A10 SLC40A1 SLC41A2 SLC44A1 SLC52A3 SLC6A15 SLC7A1 SLC7A13 SLC8A1 SLC9A3 SLC9A8 SLCO3A1 SMAD2 SMIM20 SMIM31 SNX14 SNX16 SOD3 SOFU1 SOX6 SP110 SP4 SPAG17 SPATA31F1 SPATA45 SPATS2L SPHK2 SPINK1 SPIRE2 SPMIP4 SPOCK2 SPRED2 SRRD SSH1 SSTR1 ST18 ST6GALNAC5 ST8SIA1 STARD5 STK24 STK31 STK39 STPG4 STT3B STXBP6 SUB1 SUCLG1 SULT1C2 SULT1E1 SUMF1 SV2B SYBU SYF2 SYNE1 SYNE3 SYNJ2 SYT5 SYTL2 TAC1 TACR2 TACR3 TAF2 TANK TAS2R60 TBC1D1 TBC1D2 TBC1D5 TBL1XR1 TBX15 TBX3 TCF4 TDRD3 TDRP TECRL TEK TENM3 TENT5A TEP1 TERF2 TF TFAP2B TFCP2L1 TFPI TGFA TGFBR2 THOC2 TIAM2 TIMP3 TM4SF1 TMC7 TMCO1 TMEM132B TMEM163 TMEM17 TMEM176B TMEM18 TMEM185B TMEM186 TMEM40 TNFAIP3 TNFRSF10D TNFRSF11B TNFSF15 TNKS TNRC6A TNS3 TOM1L1 TOMM5 TOX TOX3 TPD52L1 TPK1 TPM1 TRAF6 TRANK1 TRIB1 TRIM2 TRIM29 TRNP1 TRPS1 TSEN2 TSHZ2 TSHZ3 TSPAN8 TTC17 TTC39B TTC5 TTK UBE3A UCK1 UGGT1 UGT2B11 UGT2B15 UNC93B1 USP38 USP47 VAV3 VCF2 VCY1B VDAC1 VDR VEGFA VGLL4 VILL VKORC1L1 VWA8 WDFY3 WDR70 WFDC11 WFDC5 XIRP2 YES1 YWHAG ZAR1 ZBED2 ZBTB10 ZBTB17 ZC4H2 ZDHHC14 ZDHHC5 ZFP64 ZMAT3 ZNF143 ZNF32 ZNF362 ZNF543 ZNF568 ZNF606 ZNF618 ZNF648 ZNF706 ZNF770 ZNF808 ZSCAN18 ZWINT

Column: supp_gr.243345.118_Supplemental_Table_S1.xlsx-S1B_DAR_Non-promoters-Gene_Name
Caption: Supplemental Material
Genes (826): AACS ABAT ABCA12 ABCA9 ABHD2 ABI3BP ACER2 ACHE ACO1 ACSL3 ACTBL2 ACTL7B ACTR3 ACYP2 ADAM28 ADAMTS17 ADGRG6 ADGRG7 ADGRL3 ADGRL4 ADNP ADRB3 AEBP2 AGFG1 AGR3 AGTR1 AHR AIMP2 AK4 AKAP13 AKAP14 AKAP4 AKAP6 AKAP9 ALDH1A1 ALG10B ALK ALPP ALX1 AMBP AMER1 AMER3 ANG ANGPTL2 ANKH ANKMY2 ANTXR2 ANXA1 ANXA11 ANXA4 AP3B2 APBB1IP APC APOA4 APPL2 ARHGAP18 ARHGAP23 ARHGAP24 ARHGEF1 ARHGEF37 ARHGEF39 ARL14 ARL4D ARPC2 ASIC2 ASPRV1 ASTN2 ASXL3 ATF7IP2 ATP13A3 ATP13A4 ATP2B1 ATP9A ATP9B AUTS2 AVPR1A B3GLCT B3GNT5 B3GNT6 B4GALT5 BAAT BACH2 BAIAP2L1 BANK1 BBOX1 BCAS1 BCL11B BCL7A BDH1 BEND3 BFAR BICC1 BICD2 BIRC6 BLNK BMP2 BNC2 BSN C12orf43 C1orf21 C6 C6orf52 C6orf58 C9orf85 CA13 CA4 CACNA2D3 CAMTA1 CAPN13 CAPN5 CAPN8 CASZ1 CC2D2A CCDC177 CCDC179 CCDC185 CCDC190 CCDC34 CCKBR CCL20 CCL28 CCN2 CCNG2 CD2AP CD6 CD93 CDH12 CDH17 CDH3 CDH4 CDH6 CDK14 CELF1 CEP295 CERS6 CFAP47 CFAP65 CFAP69 CHD6 CHD7 CHRM3 CHST11 CLDN12 CLDN18 CLDN23 CLDN3 CLDN4 CLEC11A CLIP2 CLMN CLVS2 CLXN CNDP2 CNTNAP5 COBL COG7 COL1A2 COL21A1 COLGALT2 COPG1 COPRS CORO2A COTL1 COX19 COX7A1 CPE CRACD CRIM1 CRTC3 CSGALNACT1 CSMD1 CSMD3 CTAGE1 CTSB CTTNBP2 CUX1 CWF19L2 CXCL3 CYB5B CYBRD1 CYP24A1 CYP26B1 CYP27C1 CYP2B6 CYP2S1 CYP51A1 CYP7B1 CYRIB CYSTM1 CYTIP DAPK1 DAPK2 DAW1 DCAF8L1 DCC DCHS2 DCLRE1C DCT DCTN6 DCUN1D4 DDX43 DEFB131A DEPTOR DFFB DGKD DGUOK DHFR2 DIRAS3 DLG1 DLK1 DMAC1 DNAAF2 DNAJC5B DOCK7 DSP DUSP4 DUSP6 EDN1 EFNB2 EGF EGFR EHMT1 ELAPOR1 ELAPOR2 ELP3 ENAH EPB41L2 EPB41L4B EPHA3 EPS8 EQTN ERRFI1 ESRRG ETS1 ETV6 EVC EVL FADD FAM107B FAM133B FAM135B FAM168B FAM174A FAM174B FAM20A FAT2 FBLIM1 FBP2 FBXL17 FBXL2 FBXO48 FCGBP FDFT1 FEM1B FGF10 FHAD1 FHL2 FITM2 FKBP9 FLRT1 FLT1 FOSL2 FOXA1 FOXN3 FOXP1 FRY FRYL FUT4 FUT9 FYN FZD5 FZR1 GABRG1 GABRG2 GADD45A GALNT7 GAS1 GATA4 GATA6 GATAD2B GBA3 GBE1 GBP1 GCNT1 GDA GDPD4 GEM GFRAL GGTA1 GIPC2 GJA1 GML GNPAT GNPDA2 GOLGA4 GOLM1 GPA33 GPATCH1 GPM6A GPR15 GPR15LG GPR68 GPRC5B GPT2 GRAMD1A GRAMD1B GRAMD2A GRAMD4 GREM2 GRHL3 GRIN1 GRK5 GSN GSS GUCY2F HACE1 HAPLN1 HAS2 HEPACAM2 HHIPL2 HLF HNF1B HNRNPA3 HOPX HPGD HS3ST1 HS6ST1 HSPB8 HTR1B HTR2B HTR3B IDH2 IFNL2 IGFBP2 IHH IL15 IL17RE IL1R2 IL1RAPL2 IL20RA IL20RB INHBA INO80D IPMK IPPK IQCE IQGAP2 IRF6 ITGA6 ITPR2 JAG1 JAK2 JARID2 JMJD7 KANK1 KATNIP KAZN KCNH1 KCNK1 KCNN2 KCTD14 KDM4C KDM5D KHDRBS3 KIF12 KIF13A KIF13B KIF3B KLF4 KLHL29 KLHL38 KPNA7 KRT8 KSR1 LAMC2 LANCL2 LBH LEPROTL1 LIG4 LIMK2 LMTK2 LNX2 LPIN2 LRATD1 LRCH1 LRCH3 LRMDA LRRC3B LRRC4C LRRIQ3 LRRN1 LSM6 LTA4H LYN LYSMD2 LYST MACF1 MAML3 MANBAL MAP3K7 MAP4K4 MARCHF1 MARCKS MATN2 MBD4 MBIP MBOAT1 MCTP2 MCU MECOM MEI4 MERTK METTL4 MGAM2 MGST3 MICU1 MMADHC MMUT MOGAT2 MPP7 MPZL1 MTAP MTARC2 MTCL1 MTERF1 MTFR1 MTRR MTURN MTUS1 MUC13 MUC3A MUCL1 MXRA5 MYL12B MYLIP MYO10 MYO1B NAV3 NDRG1 NDUFC2 NDUFV2 NEDD1 NEDD4 NEK10 NEK6 NELL2 NEURL1B NFATC2 NFIB NHLH2 NKX6-2 NLRP1 NMNAT3 NOA1 NOL11 NOL4L NPAS2 NR2F2 NRARP NRIP1 NRP1 NRSN1 NSD2 NSMAF NSMF NSUN2 NUDT9 NXPE3 NXT1 OLFM3 OMP OOSP1 OR10V1 OR2F1 OR2K2 OR2V1 OR4C3 OR9Q2 OTC OTULINL PAGE5 PAK1 PALMD PAQR8 PARD6B PARP12 PARVA PAWR PAX8 PCED1B PCNX2 PCSK5 PDCL2 PDE1C PDE3A PDE4B PDGFA PDZD2 PDZRN3 PEG3 PELI2 PHF3 PIAS1 PID1 PIGR PIP5K1B PITPNM3 PIWIL4 PJA1 PJA2 PKD1L3 PKDCC PKIB PKN2 PLA2G10 PLCB4 PLCE1 PLCG2 PLD1 PLEKHH1 PLOD2 PLPP5 PLS1 PLSCR2 PLXNA2 PMM1 PNKD PNMA2 POF1B POFUT2 POLI POM121L12 POMC POMGNT2 POPDC3 PPARG PPFIBP2 PPP1R12A PPP1R3A PPP1R3B PPP2R2C PPP4R3C PRAG1 PRELID2 PRKAA1 PRKAG2 PRKCD PRKCI PRLR PROCA1 PROCR PRODH PROM1 PRR15L PRRT4 PRUNE2 PSKH2 PSMD1 PTEN PTGER4 PTGIS PTHLH PTP4A1 PTPN1 PTPN11 PTPN12 PTPRD PTPRZ1 PTTG1 PUM2 PYROXD1 QSOX1 RAB20 RAB31 RAD51B RAI14 RAPGEF2 RASL11B RASSF8 RBCK1 RBM4B RBP2 RCC2 RDH10 RECK RESF1 RETREG1 RFLNA RGS1 RHAG RHCG RHEX RHPN2 RIN2 RIPOR3 RND3 RNF103 ROBO1 ROBO2 RORA RPL31 RPS6KA2 RRAGD RRAS2 RTN4 RUNX2 RYBP SACK1C SAMD5 SBDS SCNN1B SCOC SCRG1 SCTR SDC1 SDHAF4 SDR9C7 SEC16B SEL1L3 SEMA3C SERGEF SERP2 SERPINB12 SERPINF1 SESN1 SESN3 SGK2 SGSM3 SH2B2 SH3BGRL2 SH3PXD2A SH3RF1 SH3TC2 SHB SI SIPA1L2 SKIL SLC10A2 SLC13A3 SLC16A7 SLC17A5 SLC20A2 SLC22A2 SLC25A13 SLC25A18 SLC25A3 SLC2A1 SLC2A2 SLC35B4 SLC35D2 SLC38A11 SLC39A10 SLC40A1 SLC41A2 SLC44A1 SLC52A3 SLC6A15 SLC7A1 SLC7A13 SLC8A1 SLC9A3 SLC9A8 SLCO3A1 SMAD2 SMIM20 SMIM31 SNX14 SNX16 SOD3 SOFU1 SP110 SP4 SPAG17 SPATA31C1 SPATA31F1 SPATA45 SPATS2L SPHK2 SPINK1 SPIRE2 SPMIP4 SPOCK2 SPRED2 SRRD SSH1 SSTR1 ST18 ST6GALNAC5 ST8SIA1 STARD5 STK24 STK31 STK39 STPG4 STT3B STXBP6 SUB1 SUCLG1 SULT1C2 SULT1E1 SUMF1 SV2B SYBU SYF2 SYNE1 SYNE3 SYNJ2 SYT5 SYTL2 TAC1 TACR2 TACR3 TAF2 TANK TAS2R60 TBC1D1 TBC1D2 TBC1D5 TBL1XR1 TBX15 TBX3 TCF4 TDRD3 TDRP TECRL TEK TENM3 TENT5A TEP1 TERF2 TF TFAP2B TFCP2L1 TFPI TGFA TGFBR2 THOC2 TIAM2 TIMP3 TM4SF1 TMC7 TMCO1 TMEM132B TMEM163 TMEM17 TMEM176B TMEM18 TMEM185B TMEM186 TMEM40 TNFAIP3 TNFRSF10D TNFRSF11B TNFSF15 TNKS TNRC6A TNS3 TOM1L1 TOMM5 TOX TOX3 TPD52L1 TPK1 TPM1 TRAF6 TRANK1 TRIB1 TRIM2 TRIM29 TRNP1 TRPS1 TSEN2 TSHZ2 TSHZ3 TSPAN8 TTC17 TTC39B TTC5 TTK UBE3A UCK1 UGGT1 UGT2B11 UGT2B15 UNC93B1 USP38 USP47 VAV3 VCF2 VCY1B VDAC1 VDR VEGFA VGLL4 VILL VKORC1L1 WDFY3 WDFY4 WDR70 WFDC11 WFDC5 XIRP2 YES1 YWHAG ZAR1 ZBED2 ZBTB10 ZBTB17 ZC4H2 ZDHHC14 ZDHHC5 ZFP64 ZMAT3 ZNF143 ZNF32 ZNF362 ZNF543 ZNF568 ZNF606 ZNF618 ZNF648 ZNF706 ZNF770 ZNF808 ZSCAN18 ZWINT

Column: supp_gr.243345.118_Supplemental_Table_S1.xlsx-S1C_DAR_Promoters-Nearest_Ensembl; supp_gr.243345.118_Supplemental_Table_S1.xlsx-S1C_DAR_Promoters-Gene_Name
Caption: Supplemental Material
Genes (60): A2ML1 ACOT13 ADARB2 ANKS4B ARHGEF38 AZGP1 BCAS1 BNIP5 BRD9 C8orf48 CBLN1 CEACAM18 CLDN18 CREB3L1 CTXN3 ELAVL2 ELOVL4 EPHA5 ERLN FAM3D FGA GJB5 GPA33 GPNMB GPR39 HCN1 HEPH HGD HHLA2 HNF4A ID4 KCNV1 KCTD8 KHDC1 KHNYN KPNA7 LEKR1 LGALS4 MUC3A NR0B2 PAK1 PAX6 RASAL1 SGK2 SH3BGRL2 SRI SULT1C2 TLDC2 TMEM33 TRIM15 VWA3B WASHC3 WNT2B ZDHHC15 ZFP28 ZNF257 ZNF471 ZNF492 ZNF677 ZNF879
